Paper: PMC10681898
Gene lists read by software from the paper's tables and supplementary files (Rummagene). Names were converted to human gene symbols, whatever the organism studied; row order is not kept.

Column: 41375_2023_2061_MOESM1_ESM.docx-0-TruSight_Myeloid_Sequencing_Panel
Caption: the TruSight Myeloid Sequencing Panel (Illumina, San Diego, CA, USA) covering 54 genes (Table **S1**)  Supplements
Genes (11): ABL1, ASXL1, ATRX, BCOR, BCORL1, BRAF, CALR, CBL, CBLB, CBLC, CDKN2A

Column: 41375_2023_2061_MOESM1_ESM.docx-0-TruSight_Myeloid_Sequencing_Panel_1
Caption: the TruSight Myeloid Sequencing Panel (Illumina, San Diego, CA, USA) covering 54 genes (Table **S1**)  Supplements
Genes (10): CEBPA, CSF3R, CUX1, DNMT3A, EZH2, FBXW7, FLT3, GATA1, GATA2, GNAS

Column: 41375_2023_2061_MOESM1_ESM.docx-0-TruSight_Myeloid_Sequencing_Panel_2
Caption: the TruSight Myeloid Sequencing Panel (Illumina, San Diego, CA, USA) covering 54 genes (Table **S1**)  Supplements
Genes (11): HRAS, IDH1, IDH2, IKZF1, JAK2, JAK3, KDM6A, KIT, KMT2A, KRAS, MPL

Column: 41375_2023_2061_MOESM1_ESM.docx-0-TruSight_Myeloid_Sequencing_Panel_3
Caption: the TruSight Myeloid Sequencing Panel (Illumina, San Diego, CA, USA) covering 54 genes (Table **S1**)  Supplements
Genes (11): MYD88, NOTCH1, NPM1, NRAS, PDGFRA, PHF6, PTEN, PTPN11, RAD21, RUNX1, SETBP1

Column: 41375_2023_2061_MOESM1_ESM.docx-0-TruSight_Myeloid_Sequencing_Panel_4
Caption: the TruSight Myeloid Sequencing Panel (Illumina, San Diego, CA, USA) covering 54 genes (Table **S1**)  Supplements
Genes (10): SF3B1, SMC1A, SMC3, SRSF2, STAG2, TET2, TP53, U2AF1, WT1, ZRSR2

Column: 41375_2023_2061_MOESM1_ESM.docx-2-1
Caption: the TruSight Myeloid Sequencing Panel (Illumina, San Diego, CA, USA) covering 54 genes (Table **S1**)  Supplements
Genes (32): ASXL1, BCOR, BCORL1, CBL, CEBPA, CSF3R, CUX1, DNMT3A, ETV6, EZH2, GATA2, IDH1, IDH2, KIT, KRAS, NOTCH1, NPM1, NRAS, PHF6, PTPN11, RAD21, RUNX1, SF3B1, SMC1A, SMC3, SRSF2, STAG2, TET2, TP53, U2AF1, WT1, ZRSR2
